Paper: PMC7904745
Gene lists read by software from the paper's tables and supplementary files (Rummagene). Names were converted to human gene symbols, whatever the organism studied; row order is not kept.

Column: 204_2021_2979_MOESM1_ESM.docx-0-Gene
Caption: Table S1: Differentially expressed genes in HCT116 p53 −/− cells compared to HCT116 p53 +/+ cells (threshold: ± 7-fold changed expression) (DOCX 34 KB)
Genes (220): ABHD16B, ABI3BP, ACAP1, ACSL6, ACVRL1, ADAMTS15, ADRA2B, AFF3, ALOX5, ALX4, AMBP, ANGPT2, ANGPTL3, ANKRD31, APBA1, ARHGAP31, ARHGEF25, ARL14, BCAR3, BCL11A, BDKRB1, BDKRB2, BMP6, BRIP1, C1S, CA14, CABP4, CABP7, CARD11, CASP4, CASS4, CATSPERG, CCBE1, CCDC63, CD33, CD4, CDC45, CDKL1, CGNL1, CLDN2, CLIC5, COL26A1, COX6B2, CPM, CPQ, CPVL, CPXM2, CST6, CTSH, CX3CR1, CYSRT1, CYTH4, DCLK1, DHFR, DHX58, DNAH2, DPEP1, DRC7, DYNC2H1, EDN1, EFHD1, EGR4, EHF, EID3, ENKD1, EPGN, FAM184A, FAM20A, FAM216A, FBLN2, FBXO24, FEZ1, FGD5, FGF17, FNDC4, FOLR1, FOXL2NB, FRAS1, FRMD4B, GALNT7, GARIN5A, GINS2, GPR176, GREP1, GRHL3, GRIP2, GRM2, GUCY2D, H2AC17, H3C6, HAPLN2, HEPH, HLA-DMB, HLA-DRB1, HNRNPUL1, HOXA2, HOXC8, ICAM1, IL18R1, IMMT, IRF4, ISM1, ITGB2, KCNJ1, KCNJ5, KCNK9, KCNN1, KLHL30, KLRG1, KRT14, KRTAP5-1, LAMA4, LBH, LHFPL7, LIMS2, LRRC26, MAMDC2, MAT1A, MB, MCM4, MCPH1, MDH1B, MGAT3, MKLN1, MLLT11, MNS1, MST1, MUC4, MYB, NBPF20, NCAM1, NCF2, NDRG4, NELL2, NFATC4, NID2, NPM2, NPR3, NRG1, NRIP1, OR52D1, P4HA3, PADI2, PAOX, PCLAF, PI15, PIWIL2, PLPPR4, PLTP, POPDC1, PRDM12, PRKAA2, PRKN, PROM2, PROZ, PRPS1, PTGER2, PXDN, RAB27B, RAD9B, RASSF4, RBM46, RERG, RIBC2, RND3, RPE65, RRM2, RTN1, S100A2, SAMD14, SCARA5, SERPINA5, SH3BP5, SH3TC1, SLC22A17, SLC26A4, SLC6A20, SMIM45, SNED1, SORCS2, SPDYE3, SPIB, SPSB4, STIP1, STRA6, SULT2B1, SV2C, TACSTD2, TBX1, TECPR2, TENM3, TFPI2, TGM2, TMEM158, TMT1A, TMTC1, TNFSF12-TNFSF13, TSKS, TSLP, TUBAL3, TUBB1, TYRP1, ULK2, VASH2, VDAC2, WNT11, WNT8B, XRCC2, ZBED2, ZFP30, ZFPM2, ZMAT1, ZNF234, ZNF391, ZNF419, ZNF594, ZNF599, ZNF736, ZNF772, ZNF850

Column: 204_2021_2979_MOESM2_ESM.xlsx-Sheet1-ABC_transporters
Caption: Table S2: Full list of all deregulated genes in HCT116 p53 −/− cells involved in resistance mechanisms (XLSX 18 KB)
Genes (61): ABCA12, ABCA3, ABCA4, ABCC10, ABCC2, ABCC3, ABCC5, ABCD1, APEX1, APEX2, ARC, BAG2, BRCA1, BRCA2, BRIP1, CARD9, CCNH, CDK7, CYP11A1, CYP19A1, CYP1A1, CYP1B1, CYP21A2, CYP24A1, CYP26A1, CYP27A1, CYP27B1, CYP2E1, CYP2U1, CYP4F11, CYP4F12, CYP4F3, ERCC8, EXO1, FEN1, LIG1, MLH3, MRE11, MSH2, MSH3, NEIL2, NEIL3, NTHL1, POLD3, PRKDC, RAD18, RAD23B, RAD50, RAD51, RAD51B, RAD51C, RAD52, RAD54L, RPA3, UNG, XPA, XPC, XRCC2, XRCC3, XRCC4, XRCC6

Column: 204_2021_2979_MOESM2_ESM.xlsx-Sheet1-Ferroptosis
Caption: Table S2: Full list of all deregulated genes in HCT116 p53 −/− cells involved in resistance mechanisms (XLSX 18 KB)
Genes (37): BLK, CCT2, CHAC1, CHAC2, CRYAB, DNAJA4, DNAJB1, DNAJB2, DNAJB5, DNAJB7, DNAJC1, DNAJC11, DNAJC15, DNAJC17, DNAJC7, FDXR, FTL, HAGHL, HSP90AA1, HSPA1L, HSPA2, HSPA4, HSPA4L, HSPA8, HSPB1, HSPB6, HSPB8, HSPD1, JPH3, MGST1, OGFOD1, PTGES, SIL1, TCP1, TFR2, TFRC, TOR1A

Column: 204_2021_2979_MOESM2_ESM.xlsx-Sheet1-Oxidative_stress
Caption: Table S2: Full list of all deregulated genes in HCT116 p53 −/− cells involved in resistance mechanisms (XLSX 18 KB)
Genes (36): AKR1C2, ATOX1, CAT, CCL5, CYBB, DHCR24, DUOX1, DUOX2, DUSP1, EPHX2, EPX, FOXM1, GCLM, HMOX1, LHPP, MB, NCF2, NCOA7, NOS2, NUDT1, PTGR1, PTGS1, PTGS2, SELENOP, SLC7A11, SOD1, SQSTM1, SRXN1, TOP1, TOP3B, TOPBP1, TOPORS, TRAPPC6A, TTN, TXN, TXNRD2

Column: 204_2021_2979_MOESM2_ESM.xlsx-Sheet1-Transcription_factors
Caption: Table S2: Full list of all deregulated genes in HCT116 p53 −/− cells involved in resistance mechanisms (XLSX 18 KB)
Genes (24): ATF1, ATF3, ATF6, CREBBP, E2F1, ETS1, FOS, HNF1A, HNF4A, JUN, MAX, MYB, MYC, NFATC2, NFATC4, NFYB, PAX6, REL, STAT2, STAT3, STAT4, STAT5A, TBP, TP53

Column: 204_2021_Article_2979.nxml--Gene
Caption: 3.3-fold down-regulated and AP3S1 was 1.7-fold up-regulated. The corresponding chromosomal locus (5q23.1) was amplified. FLJ**4**  Chromosomal aberrations and corresponding deregulated genes. Comparison between aCGH and RNA sequencing profilesFLJ42393AP3S1LVRNNXPH2OR5K2PARK2
Genes (5): AP3S1, LVRN, NXPH2, OR5K2, PRKN

Column: 204_2021_Article_2979.nxml--Unnamed_0
Genes (6): BRIP1, MB, MYB, NCF2, NFATC4, XRCC2
